Paper: PMC8385657
Source: Rummagene, which extracts columns of genes from supplementary tables. Genes are given as human symbols even where the study used another organism, and not in the table's order.

Column: Table_4.XLSX-Sheet1-Correlation_analysis_of_MAPK_pathway_and_sec23a
Caption: MEF2A, Hspa12a, Socs5, and Rock1 were most strongly associated with the SEC23A (Figure 4C; **Supplementary Table 4**)  Click here for additional data file
Genes (68): CREBBP DUSP8 SMAD4 ELK1 MAP3K11 DUSP1 MAP3K10 CDKN1B E2F1 NLK CHUK BRAF CCNE1 MAPK13 SHC1 TP53 KRAS MEF2A MAP2K1 PRDX6 MAP2K4 MAP3K4 IGF1 HSPB1 PAK4 RPS6KA3 MAPK6 MAP3K1 RAC1 RPS6KA2 MAPK9 COL1A1 DUSP2 MAPK15 RPS6KB2 EGFR MAP3K7 MAPK12 MAPK14 ETS2 CCND2 RPS6KB1 MEF2C NFATC4 CCNA2 MAPK4 JUN MYC MAPK8 MAP3K3 ETS1 CREB1 MAPK1 RPS6KA1 FOS EGR1 RELA MAP2K5 RB1 MAP3K2 MST1 CDK6 MAPK10 MAP2K2 MAP2K7 ATF2 RPS6KA5 PAK2

Column: Table_4.XLSX-Sheet1-Correlation_analysis_of_Wnt_pathway_and_sec23a
Caption: MEF2A, Hspa12a, Socs5, and Rock1 were most strongly associated with the SEC23A (Figure 4C; **Supplementary Table 4**)  Click here for additional data file
Genes (122): WNT1 CSNK1E CDX2 SFRP1 CCND2 FZD1 LRP6 BMP4 WNT2 SOX17 PRMT6 FZD8 GSK3B BOD1 WNT8A WNT9A NANOG CTBP1 WNT11 WNT6 FZD6 WNT2B MTSS1 MAPK10 NLK MTFP1 PTGS2 JUN SKP2 DVL2 CALM1 FZD10 MAPK9 DVL1 NFATC1 PRKCA WNT7A PRICKLE1 PRKCD DKK1 CHSY1 CCND3 CD44 WNT3 CCND1 DKK3 AXIN1 LEF1 PORCN MMP9 WNT7B CCN4 MAPK8 PPARD PRKCE FRZB PRKCB CTNNB1 RHOA JAG1 FZD5 FOSL1 PLAU LRP5 RUVBL1 FGF4 SOX9 EP300 NAV2 TCF7 VANGL2 FZD7 SFRP2 FZD9 PRKCG CYP4V2 PRKD1 WNT4 BTRC RUNX2 CDX1 WNT3A HNF1A CXADR FZD2 WIF1 FN1 EDN1 APC DVL3 MT1A MET HSPA12A CTNNBIP1 FRAT1 WNT5B WNT16 PITX2 VEGFA MYCN MMP2 PRKCZ PRKCH TCF7L1 AXIN2 RAC1 WNT10A BIRC5 MMP7 KREMEN1 MYC CSNK1A1 DAAM1 LDLR CLDN1 DAB2 FZD3 SFRP4 NOS2 ID2 SOX2 WNT5A

Column: Table_4.XLSX-Sheet1-Correlation_analysis_of_JAK-STAT_pathway_and_sec23a
Caption: MEF2A, Hspa12a, Socs5, and Rock1 were most strongly associated with the SEC23A (Figure 4C; **Supplementary Table 4**)  Click here for additional data file
Genes (117): PSMC4 PTPRC TNFRSF1B MAPK1 OSM FAS PIK3R2 VEGFA STUB1 PTPN11 CEBPB FGF2 SH2B1 SOCS5 PSMC5 NRAS SMAD4 IL6 IL1B SPI1 PTPN1 IL4R IFNAR1 IRF9 AKT2 MCM5 ISG15 FOS SMAD1 EGFR SRC JUN EPOR RAN STAM TNFRSF1A SOCS3 CXCL8 A2M MAP2K4 IRF1 AKT3 IGF1R ERBB2 TYK2 STAT3 SHC1 MAPK3 STAT2 EGF CCND1 IL10RA SMAD2 PDGFRA MAP2K6 SOS1 PIK3R1 PIAS1 CREBBP CDKN1A SMAD3 OAS1 STAT4 INSR GH1 KIT SOCS1 PSMB5 BCL2L1 IFNG LRG1 STAT6 EPO JAK3 NR3C1 IFNA2 GHR PIAS2 IL10 SOCS4 SMAD5 CD4 IL2RA JUNB PIAS4 RAF1 PIAS3 F2 F2R PRL FCGR1A MYC CEBPD KRAS PSMA3 PIK3CB GATA3 IL2RG IL1R1 JAK2 NOS2 IFNA1 STAT5B SP1 YY1 MCL1 IL4 PIK3CD PSMD4 CXCL9 STAT5A EP300 STAT1 THPO MAP2K1 PRLR JAK1

Column: Table_4.XLSX-Sheet1-Correlation_analysis_of_TGF-beta_pathway_and_sec23a
Caption: MEF2A, Hspa12a, Socs5, and Rock1 were most strongly associated with the SEC23A (Figure 4C; **Supplementary Table 4**)  Click here for additional data file
Genes (120): STAT1 LTBP4 FOS LTBP3 TGFB3 SMURF2 JUN AMH MECOM CDKN1A SMAD7 ROCK2 BMP5 DCN MYC TNFSF10 INHBA TGFBRAP1 BMPR2 GADD45B SMAD5 CDKN1B DLX2 LEFTY1 EMP1 ID1 BMPR1B ACVR2B IFRD1 GSC RUNX1 MAP3K7 NOG GDF7 THBS1 MAPK3 TGFBR1 ACVRL1 SERPINE1 AMHR2 GDF3 BMP10 PDGFB SOX4 TGFBR3 GDF11 SMAD4 SMAD3 BMP4 GDF15 BMPER LTBP2 GDF6 GDF10 RHOA GDF9 PPP2CB TSC22D1 INHBC TFDP1 BMP2 RBL1 TGFBR2 CDH1 TGFB1 COL1A2 TGIF1 COL1A1 ACVR1 BMPR1A IGFBP3 SMURF1 BMP15 SMAD2 IGF1 SP1 CREBBP MAPK1 BMP7 IL6 LTBP1 ATF4 BMP3 RBX1 GDF5 HERPUD1 TGFB2 BMP6 IFNG BMP1 FNTA TNF RBL2 BGLAP INHA JUNB TGFBI NODAL FST SMAD6 INHBE EP300 PLAU BAMBI E2F4 ID2 GDF2 CDKN2B SMAD1 ROCK1 ENG INHBB MSTN SKP1 TGFA LEFTY2 STUB1 SMAD9 ACVR1B CHRD
